Gene lists read by software from the paper's tables and supplementary files (Rummagene). Names were converted to human gene symbols, whatever the organism studied; row order is not kept.

Genes (1274): TRIM25, CEP55, JPT2, TOP2B, YWHAG, UBAP2, TPM1, DDX1, DENR, ARMC8, SRSF5, PSMD5, MTAP, PSAT1, NUMA1, HK1, PSMB3, PSAP, PSMA2, PRDX2, ELAVL1, NSUN2, NDE1, TCERG1, CHMP2A, CEP128, NEDD4L, ELOB, SFR1, MCM3, TUBB4B, OTUB1, ENO1, DDB1, EED, EHD4, PKD1L1, RBMX, GNL3L, THOP1, PSME3IP1, SMARCD1, FLNB, HELB, GPD1L, ENTR1, PFDN4, CEP295, OLA1, RPS24, DHX9, NUDT21, LTA4H, ARF1, HDLBP, NUCKS1, ISOC1, CEBPZ, PGAM1, RAB2A, CUL1, PSMD12, ATP1A1, GTPBP4, HNRNPR, RPS23, KNG1, NAT9, RIOX2, EIF2A, IPO5, PSMD4, FUS, HMGA1, AHSA1, MCMBP, PAK2, AGO1, FAF1, SARS1, ACIN1, PSPH, MLF2, DYNC1I2, CSTF1, UBE2D3, NINL, CLU, RPL7, GPX4, UBAP2L, PSMA3, NECAP1, ZC3HC1, RBMXL1, PFDN1, RPL13A, NONO, SRSF9, ACACA, MAP4, PIN1, SRRM2, CENPV, RPS27A, GLUL, BTF3, PLIN3, MDH1, RPS27L, RPL7A, PREP, MAT2A, LIG1, PSMC6, PLD3, TCEA1, RPL4, UBA2, G3BP2, CNN3, POU5F1, VPS72, MYH9, CCSER2, DPY30, ATP6V1F, SUMO1, CPSF3, GSPT1, PRPF6, RPL24, TNRC6A, RNF114, RPS4X, CENPK, UPF1, ATP5F1D, RPA2, UBR4, ADSL, RPL38, ANXA2, PSMB2, DYNLL1, CPSF6, PA2G4, ITIH1, USP14, DAZAP1, AIMP2, SUGT1, BYSL, STIP1, RPLP0, DDX23, DUT, MATR3, NASP, FHL1, CAPN2, DNAJC21, PARK7, NHLRC2, BCLAF1, CSRP1, MTPN, BRD4, TXNDC5, SET, ANP32E, TRIP12, CALM1, UQCRFS1, SNRPE, HSP90AA1, NARS1, SNX2, L1TD1, PDHA1, CTBP2, LUC7L2, SRSF1, IMPDH2, ATP5F1B, RBM14, NACC1, CUL5, RPL17, PDCD6IP, USP39, GSTM1, SGTA, RAB1B, PSPC1, GLOD4, GEMIN4, SF1, EIF3F, SF3B4, TAF15, ANKRD28, RPL22L1, TPX2, HSPBAP1, ISG15, ACTL6A, CDC73, PDCD5, RPS2, TXNL4A, HARS1, ANXA5, PPP1CA, ANP32A, HDGFL2, ABCF2, TPI1, FLOT2, NOP56, HNRNPF, RRM2, TOLLIP, STMN1, RBM25, CENPM, HNRNPA3, TSLIG3B, SYNCRIP, DNAJC8, YARS1, MYOF, GSS, PPP2R2A, CMAS, NUP62, CHMP2B, XPO7, SNX1, HSPA8, PFKP, PSMD13, TRIM21, GPI, CFL1, SSRP1, RAB1A, RPL26, UFD1, CNPY2, DCPS, RPAP3, RDX, SF3B1, UBE3C, EIF5A, HSPB1, EIF3H, CCT6A, PDLIM1, FBXO7, AP4E1, UBE2I, TWF2, C1QB, NSF, NCBP1, MAPK1, SUB1, CTNNB1, NMT2, GEMIN6, RPL3, RAB5A, DCTN1, PSMC1, RARS1, BOLA2, ACTR2, EIF3G, GABPA, UBE2N, EXOSC6, PSMB1, DNAJC9, GAR1, TMPO, CNOT9, SRP14, GFUS, RPL11, AHI1, POLR1C, RFC4, H2AZ2, APOA1, CTPS1, HNRNPA0, ASNS, TUBA4A, MC1R, RBM8A, KCTD10, PRPS1L1, CAPRIN1, DCHS1, HNRNPK, STUB1, SF3A1, C1QBP, SF3B2, PLG, TJP2, M6PR, RPL37A, TCP1, KRT8, COPB2, USP9X, DHX30, FBL, ARPC2, RPL5, NUDC, EIF2S3, VCL, DDX46, FASN, UMPS, RPL32, PSMB5, CDK1, RPS7, H3-3A, GID8, NLE1, LYAR, GPS1, ATP6V1E1, EZR, TPR, EIF3J, TANK, RPL34, HMGCS1, VDAC1, LARS1, ATXN10, CKB, SQSTM1, EIF3C, NMD3, SLTM, TXNRD1, MSH2, PRPF40A, CEP152, TUBA1B, DYNLT3, YBX3, POLD1, RNPS1, RPL10, ARL2, PTMA, UBA3, ILF2, TTR, ST13, PAWR, OGT, SNRPC, VPS35, PLS3, HNRNPAB, RAD23B, PRMT1, PYM1, TSG101, MYO5A, CHTOP, VCP, ALPL, PPM1G, GNL3, NPM3, GLRX3, CCT2, ZBED5, LY75, SPTAN1, IGF2BP1, RBBP7, CORO1B, RPS21, DDX5, ADI1, PSMC3, CUL4A, SNRNP200, DDX20, CUL3, CD9, SRM, THOC6, GART, ABCB9, SFN, UCHL3, TIPRL, CACYBP, RPS10, TRMT112, SAR1A, RPL28, IDH1, HNRNPLL, RAN, RPS9, EIF1AX, EIF3A, HSP90AB1, ATP6V1A, RFC2, HNRNPU, FTL, MARCKSL1, PGK1, RPS17, SLC2A1, DCTN4, DISC1, EIF4B, CENPE, TAT, SMC3, PFKL, FXR1, DNMT3L, EEF2, RPL18, ELAC2, HSPD1, SNRPF, CFL2, DDX3X, DCTN2, SRPK1, MCM7, FGA, NOC2L, AKR1A1, RCN1, KIF11, MCM6, UBE4B, CSRP2, RPL15, SGO1, GRN, NAT10, DDX6, COPE, DDX39B, HP, RBX1, CAD, GCLM, CSNK2B, FABP3, MRI1, FSCN1, ATIC, HDAC1, HPX, EIF2S1, TMSB4X, KARS1, GFPT2, DYNLL2, TUBB3, KIF20B, PAFAH1B1, HDGF, COPS7A, NUCLEOLIN, MAPRE2, PPIL1, PALM3, CHID1, CLUH, RBM17, VPS4B, MYL1, DYNLRB2, ACTN4, GEMIN2, POP1, MCM5, CLTC, RNF4, RBPMS, GSN, MIF, ANXA7, A2M, CP, ACP1, WDR77, HSPA9, DNAJA2, SALL4, DNM2, PPP6R3, NDEL1, MPRIP, CNOT1, PPA1, RHOA, RPL23A, ACAA1, PCNT, CIAO1, IGBP1, HSPE1, RSL1D1, SNRNP70, HELLS, UGDH, CTTN, RBP1, COPS2, POLD3, SNRPB2, TARS1, NOP58, MYL12A, DDAH2, TFG, LUC7L3, ATP6V1G1, AIMP1, THUMPD1, RAB5C, GALK1, SMN1, IQGAP1, USP5, RCC1, NEMF, CLNS1A, TOP2A, ASH2L, PGD, U2AF1, ALYREF, DHX15, RPS14, LGALS3, CMPK1, KATNB1, PDE4B, TNPO2, TIGAR, SFPQ, RPL21, FABP5, PGP, ALDOC, HNRNPC, TSR1, APOE, PCNA, PSMD7, ERP44, NUP50, SPR, NPEPPS, TATDN1, DNAJC7, NHERF1, RPS28, PRUNE1, PLRG1, RRBP1, U2SURP, ACLY, MTA2, NPC2, SAFB, RPL6, SERPINA1, SKA3, CCT4, COIL, MTA3, RPS11, EIF6, DDX17, RPL12, TPD52L2, CASP3, CKAP5, WDR5, GSR, PRPF8, FN1, PCMT1, TWF1, WASHC2A, IMPACT, TRA2A, IARS1, KIFC1, RPS13, RYBP, CCT3, LUC7L, RBM28, NDRG1, ZFAND6, AGO2, VIRMA, PCBP1, EIF3E, SRSF6, HSD17B4, CPSF7, HNRNPDL, TTN, NME1, TRA2B, SBDS, MAGOH, ERC1, LSM8, UPP1, GMPS, CNDP2, PSME3, MACF1, FLNA, PSMG1, HMGB2, CALR, PPP1CB, HAT1, HSPA5, C4B, SHMT1, SARNP, HSPA14, PCBP2, GTSE1, USP48, LRPAP1, ATP5F1A, VBP1, PKM, EIF2S2, CAND1, PRDX1, MTHFD1, GET4, ABCE1, EPRS1, PSMB7, LDHB, TPM3, SMC1A, DARS1, PUF60, EEF1B2, RUVBL2, SRP72, COPS3, LDHA, FIP1L1, RTCB, PRSS57, SRSF4, SMARCC1, MAP3K11, LRRFIP2, HNRNPA2B1, NCAPD2, IQCB1, FKBP1A, EDF1, H2BC9, EIF1, DRG1, NUP93, SART3, PLEKHA4, PIP4K2C, PTBP1, PLAA, FLII, RIF1, ILF3, PRC1, ETF1, PSMD3, NAA15, RAP1B, RFC1, RPS6, EEF1D, SNRPB, TARBP2, RAC1, SAE1, CIAPIN1, C1QC, PDE4D, DSTN, KIF5B, ATP6V1B2, GLO1, IPO7, S100A6, RPS18, ZNF207, PSMD11, BCAT1, GRWD1, GDI2, HMGA2, MAP1B, RPL30, CTH, ZNF574, IDH2, SENP3, EHD1, SNRPD3, RUVBL1, GARS1, GLUD1, VASP, LIMA1, COPS6, SIRT1, MYC, PSMB6, C1QA, FGB, FAM169A, IGF2BP2, TUBA1A, PABPC4, RNH1, CRK, RPL31, THRAP3, NIP7, COPS4, ACO2, PSMD8, CAPNS1, KHSRP, CDK2, TPP2, TCOF1, SNW1, DYNLT1, BAG3, AGO3, CSNK2A1, UBXN1, HNRNPUL1, RAB6B, SRSF2, PSMC2, RAB11B, SND1, DAB1, TOP1, SLC7A5, SOX2, HNRNPH1, TLN1, EEF1G, XRCC5, EWSR1, PFDN6, EIF5, TARDBP, GET3, RNMT, CUL2, PGM3, UBTF, H2AZ1, APEX1, PRPF3, UBA1, BANF1, PDIA4, PFAS, SERPINA3, H1-2, USO1, UBXN7, RPS20, QDPR, MCM2, ABCF1, RPL23, PPP2R1A, RPL14, NOLC1, FKBP4, TNRC6C, CLIC1, GOT1, PPP1R12A, EIF4E, ZNHIT2, RPL10A, VPS28, PRKCSH, SPAG7, TKT, CDC5L, MAP3K19, TALDO1, NPLOC4, DYNC1LI1, LMNB1, MYADM, NAP1L4, POLD2, U2AF2, UCHL1, FRG1, HP1BP3, XPO1, ENG, PSMA7, FARSA, COL18A1, ANP32B, NAPA, CWC27, RPLP1, EIF4H, BLMH, HCFC1, RPL9, MYEF2, SF3A3, CSDE1, RBMXL2, LSM2, PDS5A, MDH2, EIF3K, PDCD11, NXN, DNAJB6, COPA, ACTG1, PSMC5, RPS15, SRSF7, CARS1, TBCB, ZPR1, STMN2, PPP1CC, STRAP, TPT1, EIF5B, MYH10, GANAB, VARS1, CDV3, EIF3I, MYO18A, FXR2, GSPT2, RPL36A, KHDRBS1, TMOD3, TNIK, CLIP1, TUBB, SCLY, SRRM1, DNMT1, NCAPG, PYCARD, PLOD2, TRIR, PSMA4, EIF3M, TPM4, MOV10, SOSTDC1, CEP135, HNRNPM, API5, ASPSCR1, MYL9, PAK4, RCC2, MEGF8, ARCN1, IDE, RPS8, NAP1L1, FARSB, RPSA, CORO2B, CAPG, PSMA5, TPD52, PABPN1, USP7, POLR2E, FDPS, ERH, CAPZA2, SNRPA, SMC4, EML4, DEK, RRM1, MPHOSPH6, BET1, KIF1B, EFTUD2, CHERP, RANBP1, PAK1IP1, ARPC4, FBXO22, FH, NUFIP2, HSPA4, CORO1C, APRT, MVD, LAP3, PRPF4, PTPA, SCPEP1, GC, UBQLN1, SSB, TSN, BAX, NOP2, DPPA5, MSH6, FUBP3, PSMA6, TBL1X, SNRNP40, PCNP, MYO1C, SRRT, CTSZ, YWHAH, RBM15, MZT1, DICER1, PPP1R7, RPS16, FUBP1, ANAPC13, RACGAP1, CALU, SDHC, PMM1, TF, POLR2C, MARS1, TUBB2B, DYNC1H1, CALD1, EXOSC4, EBNA1BP2, ZC3H15, PSMD1, ANXA1, ALDH9A1, ZC3H18, PPAT, PPIB, ARGLU1, DLG5, CLTA, PSMD14, TRIM28, RANBP2, TRIM2, BASP1, ZCCHC8, GATAD2B, ERRFI1, NAA50, MYO1B, NFATC2IP, SNX5, GAB1, MYO1E, SNRPD2, HMGB1, EIF4A1, MSN, RAB18, CS, GNAI2, PRPF19, PSMC4, CFDP1, FKBP3, RPS15A, PRDX6, DNM1L, PABPC1, NAE1, G3BP1, GEMIN5, BCAS2, PFN2, CAPZB, PPIG, NUDT5, ACY1, GAPDH, SKP1, PDIA3, ELOC, RBM39, FKBP5, AHNAK, VAT1, YWHAB, PELP1, PPIH, GSTA4, AKAP12, RPS26, ALB, EIF4A2, HSP90B1, CIAO2A, DPP3, ACTR3, PDAP1, PHB1, RPS27, P4HB, YWHAZ, FURIN, VIM, PEBP1, BAG6, NSFL1C, NUDCD3, CBX3, ANXA11, TXN, AARS1, PPP4R3A, ACAA2, SNRPA1, BUB3, MAT2B, XRCC6, PPP4C, PAFAH1B2, RPA1, RPL27A, AHSG, PAFAH1B3, GLG1, MTREX, RBBP4, RBPJ, DIS3, GRB2, RPA3, WDR18, CIAO2B, ATP2A2, COBL, PPP2CA, DNPEP, CD5L, YBX1, AHCY, SCP2, AKR1B1, ARIH2, RPS3, YWHAQ, EIF3D, CANX, ADSS2, ARPP19, PSIP1, MYH11, ZC3H11A, LYPLA1, UBE2M, CAP1, LAMC1, PSMD2, DDX21, RPS12, HSPH1, PSMD6, MAPRE1, NACA, PSMA1, DDT, RAI14, ASS1, GEMIN7, NHP2, SYAP1, ACTN1, SEC31A, HMGB3, DDX19A, NPM1, DDX18, AP1G1, RFC3, SNRPD1, UBE2K, MYBBP1A, PHGDH, KPNA2, SMARCE1, CNBP, TNRC6B, FLOT1, VDAC2, RACK1, SRP68, MARK2, CAPZA1, MYH14, CCT7, CPSF1, RRP1B, CCT8, EDC4, ARHGDIA, TXNDC17, HEXB, CSE1L, ATOX1, ARF4, TFRC, HPRT1, YWHAE, COX17, PSMB4, DKC1, SLC25A5, HUWE1, RPL18A, SUPT16H, ACTR10, SNRPG, RPL35, PCMTD2, CDC37, HK2, AP1B1, HNRNPD, UHRF1, EIF4A3, TJP1, IFI16, DCX, CRMP1, CSTB, DYNC1I1, SF3B3, MYO6, PAPSS1, CRNKL1, PARP1, SRSF3, USP19, MYG1, MCM4, RBM3, PPID, SF3B5, KATNA1, NAA10, SOD1, AK1, FGG, NTRK1, PAICS, EEF1A1, TUFM, EIF2B4, SSU72, RPLP2, SERBP1, EIF3B, PTGES3, POLDIP3, UCHL5, H4C1, RPS5, HNRNPA1, SEC23B, ADH5, RPL27, SMARCA5, EIF4G1, ALDOA, NUDCD2, HYPK, DYNLT2B, PPIA, TNPO1, ALDH2, RPL8, PDIA6, NEDD4, LASP1, CDKN1B, NUCB1, EIF3L, LGALS1, RPS19, USP42, BZW1, BICD2, CCT5, HNRNPL, CRKL, MOB1B, PFN1, UBE2V1, HSPG2, CARNMT1, IK, CCND1, RPL35A, SPTBN1, GSTP1, MKI67, KPNB1, ACTC1, IMPA1, C3, DYNLRB1, RPL36, AGFG1, SLC2A3, LARP1, ARPC1B, RPL13, HYOU1, TAGLN2, TPM2, ESRRB, ACSL1, SMC2, TXNL1
Column: 41467_2023_38797_MOESM7_ESM.xlsx-4c_Interactors_of_LIS1-Combimed_List_of_the_LIS1_interactome
Caption: proteins were identified, many of which were unknown to complex with LIS1 (Supplementary Data **4a**)  Supplementary Data 4

Genes (744): NOC4L, INTS3, MARK2, RPS4X, AFG2A, TRAK1, CDC16, RBMS2, GSE1, BZW1, NIBAN2, WWOX, RPS6, SETX, RPS11, SUB1, SHC1, CDKN2A, ELL, AURKB, SNRPG, NSF, ARID1A, DNM2, MAP7, RBBP4, SMC2, SPTBN1, MAFB, EGFR, CSTF3, TUBGCP3, CNOT1, RBM39, UBE2N, TRIP13, USP10, NUP93, CPSF6, PKN2, CSNK2B, PPIE, PAXIP1, MRPL40, DYNC1LI1, NF1, UNKL, AQR, LARP7, ELAVL1, BRD7, ESR1, PMS1, CHD8, SUPV3L1, SNRPD2, DIXDC1, GEMIN6, VPS36, CHMP4C, BAG2, SNRNP70, SMARCA2, H1-1, DDX23, PSMC4, RPS16, ORC2, DDX47, DNM1L, LSM2, CDKN2AIP, MYC, CFAP141, USHBP1, SRSF4, CCDC97, RIOK1, TMOD3, RPS8, HNRNPUL2, KIF14, CCDC136, HSPD1, HSP90AA1, CARD10, PPWD1, CHD3, TWF1, PML, TUBG1, ORC4, CCT3, DDX39B, AKAP6, CD2BP2, PDIA5, NOLC1, EXOC1, PRPF8, MAGOH, ISY1-RAB43, EAPP, PRPF3, GAPDH, CCNB1, VIM, SENP6, LRRC1, RBM22, SNRPE, MAP2K7, SNRPA1, RNF130, UNC45A, XRN2, HOOK1, PSMC2, TTC14, UBL4A, PRDM16, H4C1, OAS3, YLPM1, UTP14A, FUS, SNIP1, MYLK2, EPPK1, GRWD1, DNAJC17, ANAPC1, MSH2, ANXA11, TUBA4A, RFC4, PPP1R8, KRT18, HNRNPF, U2AF2, TNPO1, BID, ARFIP1, EMID1, EDC4, PLRG1, STAG2, C9orf78, U2SURP, ZBTB2, RAB27A, MAP2K4, COPB2, GTPBP1, CHEK1, ERCC6L, UBE2M, HSP90B1, DDX6, SRRM1, TEX10, FGFBP1, AKAP9, CRNKL1, FAF1, PARVB, TRA2A, CDC27, BCAS2, MECOM, HDLBP, RPL13, MACROH2A1, ACTR1A, CWF19L2, CLINT1, RBM5, RIF1, WRN, HNRNPA1, ANAPC2, MORF4L1, CWC25, MYH9, RPL7A, ROCK2, BRCA1, DDX39A, PPP1R13B, PPP2R1A, DCTN2, CWC15, UBE2S, HDAC5, TNFAIP2, PSTPIP2, OGT, UMPS, CHD4, TXLNA, VIRMA, LIN28A, RBM7, ACTC1, POU5F1, ZNF746, CDK2, RPL39, TRUB1, KHDRBS1, COIL, TLN1, PTBP3, SH3BP5, RPL23A, CSE1L, SNRPC, MDN1, RANGAP1, MTCL1, TOP2A, DHX40, RPA2, RNF2, GNB3, DDX46, SRSF6, SMARCD1, FANCI, VPS33B, RUVBL2, MAB21L2, CPSF2, XPO5, SNRPB2, LGALS3, TLN2, RPS25, TUBB4B, HSP90AB1, EXOC2, SHROOM3, SF3B2, USP24, SMARCA4, SF3A2, LMO2, PPFIA2, EHD1, PCNT, HNRNPC, LMO7, DIAPH1, KRR1, SMCHD1, COPS5, RPA3, SMARCAD1, SF3B6, SLFN11, FASN, TPBG, HAUS7, NMNAT1, ELAVL2, DDB1, PLEKHA4, ERCC1, RBBP5, WDR83, TANC2, PRP4K, ARHGEF1, SF3A1, HSPB1, SYF2, SART1, PPIL1, KIF2C, ZBTB7C, PFKM, DOCK8, NUDT21, RBM6, TAF15, CENPC, DDX19B, ATR, DHX38, ORC6, CDC5L, AHNAK, MYO15B, CCZ1, ZSCAN1, SNAI1, HSPA8, PHGDH, DHX15, EPS8L2, GMPS, YBX1, SMARCA5, ZC3H18, SRSF5, TGFBR2, BIRC3, CUL7, EPB41L3, NBN, BRD4, UBTF, KIF21A, ZRANB1, MKRN2, RAD50, TUBA1C, ERG, SCAF8, SMARCC2, CMTR1, CIT, GSDME, KIF4A, CCDC185, RBM17, HLTF, UBE2D1, RALY, CALM1, ACTB, RACGAP1, NCAPD2, DDX5, KHDC4, CAND1, HNRNPU, ECT2, SNRPB, SENP3, CCT7, SEC23A, EXOC7, SPTAN1, LMNA, ELP1, UCHL5, GNL2, CKAP5, ZC3HC1, DNAJA1, DISC1, YWHAG, CCT8, ORC1, KIF5B, RPL9, SNRPD1, EFTUD2, FERMT1, RPL3, PLK1, ARGLU1, CCT5, PLEC, STK24, PARP1, WRNIP1, HIP1R, SUZ12, RPA1, UFL1, PPIL2, DVL3, MTUS2, CAPZA1, BICRAL, RFC3, PPP4R2, BMS1, CSNK2A2, SREK1, LIMS1, HNRNPR, HNRNPA2B1, SRP54, NEIL1, GOLGA2, EED, SDAD1, SFR1, CAPZB, RPS3, TOP1, CHERP, SNW1, IFT54, BTAF1, MACF1, NONO, RBBP7, NUPR1, PARVA, MCM5, LOC102724594, ISY1, SON, SMC1A, DDRGK1, MPP2, STEEP1, PRPF19, RIT1, SRP72, NAT10, SNRPF, TUBGCP2, COPB1, GEMIN4, NEK4, PCBP2, DHX16, ORC5, NUP107, CCDC12, ZNF35, MCM10, MYT1L, ANAPC7, YWHAZ, ZDBF2, GCN1, TPR, HEXIM1, ACTR2, STAB1, SYNE1, EIF4A2, SUPT5H, SNRPD3, UBN1, RPL11, MED12L, TCP1, USB1, KIF3C, INTS6, RBBP6, UPF1, CCT6A, NOP14, WDR18, ILF2, GULP1, CWC22, SFI1, U2AF1, NAA40, ZNF263, RBM45, CDK9, PDE4DIP, SRP14, DDX19A, CDC40, CDC42, MTREX, ZNF638, SRSF2, FBP1, CDC73, INTS8, DHX9, ERLEC1, AP1B1, SMC4, TTF2, SNX12, ABCF3, TMPO, SUGT1, RECQL4, VPS51, IPO9, LUC7L, TSSC4, SNRPA, PNN, DDX17, EHD4, PDLIM7, SRSF1, NUCLEOLIN, ILF3, TRIO, DRG1, GRB14, HELLS, FTSJ3, TUBA1B, EIF4A1, CCT2, BUD31, HSPA1L, SF3B3, SMN2, PCBP1, CDC23, IQGAP1, SEC24C, DDX21, SNRNP200, ARK2N, SAP18, SMN1, LENG9, IPO7, SRP68, LRRC40, ENAH, VTN, DYNC1LI2, USP39, SSUH2, NOP2, PELO, PTPN6, RAVER1, ANLN, RFC2, DDX42, BUB1B, KANK2, USO1, THAP1, ERAL1, CDKN1A, COPG1, HNRNPK, EXOSC10, CYLD, HDGF, SRSF9, HSPA6, RXRB, PPM1D, EXOC4, EIF2D, YJU2, PPP4C, PNISR, PARP4, IFI16, HNRNPH1, CUL3, TET2, RANBP2, ARF5, EXOC5, SMC3, GOLGA8F, MDC1, BRD8, KPNB1, PSMD3, PSMD13, CTNND1, CPSF3, SCRIB, PHB1, SF3B1, SRSF7, RC3H2, RUVBL1, RBM4B, DTYMK, PRCC, LRWD1, ORC3, PTBP2, CDC14A, COPA, G3BP1, MSH6, PPFIA1, DST, PICALM, EP300, CNOT12, CWF19L1, XAB2, TRIM55, NUF2, KPNA2, SF3A3, CPSF7, PSMD11, RTCB, NUDC, IPO5, CUL1, LDOC1, PRC1, AKAP8, KNL1, RBM4, RPSA2, ITPK1, CACTIN, HSPA2, KDM1A, TUBB, NSUN5, ARCN1, MCM3, NIPBL, CTNNA1, ESS2, ZNF830, PURG, BUD13, H2BC3, PRKDC, PSMD1, FZR1, GNAS, PTBP1, IFI6, BUB1, STAU1, MRE11, INTS1, TADA2A, BRD2, PSMD2, CDT1, AAR2, CTNNBL1, TRIM21, FAM120C, MAD1L1, COPG2, SFPQ, DSP, PSMC1, DOCK5, GLE1, HNRNPM, CCT4, PPP1CA, KRAS, NCAPH, YWHAQ, DHX8, FHOD1, PFKP, UTP6, PSMD12, TP53BP2, NR2C2, BAG5, NDC80, KIAA1143, RBM42, POLD1, DDX41, CDC20, RBM10, IK, WDR33, SF3B4, NRG1, SRRM2, CDC25B, TARDBP, KANSL1, TRMT1L, ARHGEF2, FEN1, CHD1L, ZCCHC10, PAK4, WWP2, SYMPK, API5, PSMC3, MKRN1, PSMA2, RPS10, MCM4, CCZ1B, KIF11, DEPDC7, UBA5, RFC5, GOLGB1, HSPA5, NUP155, HSPA12A, MVP, HUWE1, RPL12, ZNF451, SCYL2, MYBBP1A, YWHAE, PCBD2, CLASP1, CD44, SNRNP40, EIF4A3, CIC, VPS33A, PSMC5, SEH1L, WWC1, DYNC1H1, RAD18, PSMC6, ARF4, HNRNPLL, KALRN, TPX2, BUB3, RNF17, EIF2S2, TRAP1, SUMO1, RPN1, CAPG, RBMX, OXSR1, MAGEE2, VPS52, OBSL1, PRPF6, SYNPO, NOL8, FANCD2, TUBGCP4, MELK, NTRK1, LAS1L, SNX2
Column: 41467_2023_38797_MOESM7_ESM.xlsx-4d_BioGRID_RBP-BIOGRID_CDC5L
Caption: proteins were identified, many of which were unknown to complex with LIS1 (Supplementary Data **4a**)  Supplementary Data 4

Genes (290): EFTUD2, LSM1, ISG15, SNRPB, EP300, RBMX, FBP1, RIN3, LARP7, C14orf119, PRPSAP1, TNF, AIRE, CENPA, SRSF3, SMARCAD1, SF3A1, DDX5, KIF23, PLEKHA4, HDAC2, ILK, TRIM28, ATXN2, CMTR1, DDX17, NFX1, ZWINT, MEPCE, NBR1, AAR2, WDR5, PRPF8, RBM15, NRP1, CDK2, CYLD, CSNK2A1, FUS, GRB2, COPS5, MAP1LC3A, MAEA, DDX3X, XPO1, H4C1, ATG13, MECOM, SBDS, PSMD14, BYSL, PRKN, SENP3, NR2C2, SMARCC2, UBA5, METTL14, BRD4, TAF15, KIF14, USP11, REST, TRAF6, CAPZB, PRC1, AGR2, PDIA3, SF3A2, SFPQ, BTF3, EEF1A1, ADAR, ZEB1, PRPF6, CUL2, CRY2, PLEC, HNRNPH3, THOC7, ILF3, CIT, MAGOH, WWOX, ZC3H18, TFCP2, PTK6, EIF5A, TARDBP, AMY1C, SSRP1, UFL1, SMN1, MCM2, NUDCD2, RANBP2, CDK9, DDRGK1, PPP1CC, MAP1LC3B, TXLNA, NOSIP, NDN, BAG1, MCM5, MDM2, HNRNPL, SUPT5H, CUL3, EMC9, TCF3, FXR2, CHD4, YAP1, CREBBP, HSPA8, ITFG1, RCHY1, SF3B4, NTRK1, FOS, RBM45, APP, RPA1, EWSR1, MATR3, DGCR8, HNRNPH1, ZBTB2, KAT2B, LRRC31, P3H1, KIF20A, FAF1, HDAC1, RNPS1, HEXIM1, SNAI1, AMPD2, IGSF8, ICAM1, RIOK1, CUL1, RBM28, APBB1, PTPRD, TADA2A, BRCA1, DRC4, IVNS1ABP, RPA2, DHX15, CDC5L, EED, RECQL4, DDX21, ACE2, NLRP7, CEP250, LGR4, OBSL1, WBP11, RTF2, PIN1, SUMO2, ASXL1, ITGA4, NIF3L1, RPA3, DDX6, LGALS9, PPIE, USP14, CAND1, SH3KBP1, RUNX1, HDGF, PLK1, EIF4A3, CHD3, BRD7, SNRNP70, ACIN1, HNRNPA3, RBM7, ZFYVE21, ACTC1, YLPM1, XRCC5, KIN, KHDRBS1, SORBS3, SNRPA, LRRC59, FNBP4, CCDC8, RBM39, TRIM3, PAGE4, FBXO6, WWP2, OGT, HNRNPA1, VHL, CTCF, RC3H2, SNRPC, CIC, POLR2A, RBM4, DHX9, ERCC6, TMPO, PTBP1, AURKB, FBXW7, U2AF2, RNF31, PARVA, BIRC3, HNRNPD, UBC, SF1, ARIH2, PPARG, PINK1, CTNNB1, HSCB, TXLNG, MBNL1, NEK4, VCAM1, TP53, INO80B, LNX1, CD81, CHMP4C, HDAC5, FZR1, TNIP2, HDAC3, HNRNPK, PIH1D1, CNTNAP1, WBP2, SYNCRIP, ARAF, ATXN2L, HADHB, CUL7, PDZD8, PHB1, NEDD8, ELAVL1, STAU1, TOP1, DUX4, SPRTN, MTF1, FBXO7, PLPBP, PPP1R7, SOX2, FANCD2, CDC37, SREK1, CUL4B, RBM5, NIPBL, NAA40, ECT2, PSPC1, RPS6KB2, RB1CC1, RBM10, SRSF1, RBM14, KHDRBS2, FN1, ANLN, NUPR1, ESR1, NOTCH1, MAU2, CHMP4B, MYC, XRCC6, CPSF6, HSPD1, RC3H1, TMEM79
Column: 41467_2023_38797_MOESM7_ESM.xlsx-4d_BioGRID_RBP-BIOGRID_DDX17
Caption: proteins were identified, many of which were unknown to complex with LIS1 (Supplementary Data **4a**)  Supplementary Data 4

Genes (416): CAAP1, SUMO2, LSM4, RAI14, LMNB1, HSPA5, CD59, LCT, TRIM24, LGALS7, YWHAG, NCCRP1, ANXA4, PHAX, PIGR, ALDOA, SNRPF, RNF4, S100A14, HNRNPM, ZFC3H1, CDC6, C19orf47, ASPRV1, CTNNB1, HSP90B1, TXNL1, HRNR, SRRT, KRT5, GNG12, ERH, DSC3, TP53BP1, SRRM1, ETFA, TKT, RPL18, ZBTB2, LUZP1, SART1, MOB4, DDX21, PPP1R12A, KRT16, CYLD, API5, SSRP1, PRDX1, SMAD4, BRCA1, TARDBP, HNRNPC, ATG16L1, PSMB3, SERPINB12, FZR1, SNRPA, ANXA5, MATR3, ATAD3A, THOC5, SNRPC, CDC5L, RPL12, CHTOP, CAT, TGM1, PCID2, XRCC6, RBM45, PRKN, ZC3H11A, POLDIP3, LUZP4, RMND5A, GSDMA, CTSD, MRPS7, BAG2, NCBP2, HDAC4, DDX39A, ITGA4, GNAI3, SHROOM3, SRSF7, MTX2, RPS4X, KRT86, MYH9, TOP1, RBM25, BAG1, IMPDH2, PTMS, PIP, RTCB, NEDD4, ECM1, FLG2, BLMH, RPS7, VPS33B, KRT4, ACIN1, HSPB1, DNM2, LRRFIP2, RND2, TUBA4A, RBM17, ACO2, EMD, LMO7, DHX15, AP2M1, SLC25A5, BARD1, CALR, PPIB, CHCHD1, TRIM28, PTMA, PRPF40A, U2AF2, VCAM1, RBM8A, MARCKS, SH3GL3, ATP5F1A, ISG15, SAP18, RECQL4, HMGN1, ACADM, GPT2, FYTTD1, TRIP4, TUBB3, CHD4, SSR3, CCDC9, BMI1, RNF2, ACTN1, SOD1, RPTOR, PABPC4, MYL12B, BIRC3, TMOD3, NR2C2, DHX38, WTAP, ALYREF, HNRNPK, ATF2, A2ML1, THOC2, PPP1R8, PGAM1, SAC3D1, UQCRC2, CDC40, STAU1, SFN, ERBIN, PHB1, KRT77, FANCD2, BASP1, PNN, MYC, PYM1, PDIA3, HNRNPU, ESR2, IL7R, CAD, RPS2, SREK1, CIT, APOA1, UBE2I, THOC6, UBE2M, RBM22, CSTA, DCD, DHX9, CUL4A, HSPA8, S100A8, RBM39, SF3B1, SUZ12, PARK7, FABP5, CCDC9B, THRAP3, HSCB, NTRK1, TOP3B, PRPF6, FYN, CPSF6, MPRIP, DUSP4, CAPZB, STMN1, CORO1C, KRT31, KRT7, PCBP1, KRT17, MYH14, FN1, CUL7, SIRT6, GAPDH, DDX39B, ELAVL1, PSMD14, SPAG1, DLD, OGT, IFITM3, MYL6, SNRPB2, GNAI2, LMNA, ANXA2, HSPE1, CFL1, THOC1, EED, LENG8, WDR74, PRPF3, BACH1, TRA2B, LTF, HNRNPUL2, SNW1, PTPN12, SPECC1L, AQR, SPTAN1, HM13, SARNP, UBL5, PDIA4, S100A7A, NUPR1, SDCBP, CDH1, SF3A2, YAP1, ZC3H14, METTL14, OBSL1, NCBP1, EIF4A2, ACE2, DDOST, TFAP4, DNM1L, MYO1B, TSLIG2, WDR5, CASP14, CCNF, DSC1, HTRA4, WWOX, HSPD1, HNRNPR, TUFM, PSMA5, PHGDH, MYH10, PFN1, UBR5, MRPL58, MYG1, HDAC5, ARG1, HMGB2, SF3A1, TMPRSS2, PEBP1, NCBP3, EFTUD2, SPTBN1, TNIP2, KRT6A, PLCXD2, KRT80, KCNAB1, RPLP1, KPLCE, NDRG1, TUBB, H1-0, DIMT1, COPE, SERPINB3, TUBA1A, UCHL3, TRIM37, TGM3, KRT6B, PKP1, YTHDC1, CALM1, MDC1, NR5A1, PRPF8, EIF4A3, MAGOH, RALY, LYN, PABPC1, AZGP1, P4HB, ALB, KRT78, ACTC1, POF1B, SF3B3, STRN4, FLII, CLEC4D, ANLN, DNAJA2, MAGOHB, KIF20A, FUS, KCTD18, STUB1, RBM15, BCLAF1, DBF4B, BRD4, DSP, UBE3A, PRDX2, SVIL, TECR, ENO1, HNRNPLL, KRT14, H4C1, CALML5, RAE1, FANCA, AHSA1, CDK2, SLFN11, HNRNPL, GSTP1, JUP, DSG1, PRPF4, MYO1C, IFITM1, RBBP4, HERC2, KPRP, PRP4K, SUPT5H, THOC7, CTSL, CRYL1, EMC9, PGK1, SRPK2, MYO6, VIRMA, IQGAP1, CHD3, TRIM25, SPECC1, SNRPB, THOC3, SRRM2, RPN1, DYNC1LI2, IQSEC1, PTBP1, RBM33, PINK1, GSR, KRT6C, ALKBH5, S100A9, SLIRP, PAWR, AP2A1, KRT84, LYZ, RPS25, ABLIM1, PRR4, MTCH2, RPS3, RNASEH2A, ANP32B, RPN2, ATG13, PDZD8, LIMA1, RHOBTB2, TGFB1, FASN
Column: 41467_2023_38797_MOESM7_ESM.xlsx-4d_BioGRID_RBP-BIOGRID_DDX39B
Caption: proteins were identified, many of which were unknown to complex with LIS1 (Supplementary Data **4a**)  Supplementary Data 4

Genes (386): FBXO6, PRKN, CUL4B, EMC9, APEX1, U2AF2, RPL31, CELF1, TNNT1, IGF2BP3, AKAP8, KIF14, RMND5A, CUL5, IGSF8, SNW1, KRAS, ZFP36L2, TGFB1, VHL, SF3A2, KHDRBS2, SHC1, XRCC4, SSRP1, CHMP4B, CEP250, WDR77, MCM7, ARAF, SMARCAD1, FANCD2, VTN, STAG2, AGRN, IQGAP1, HDAC1, CTNNB1, SFN, DCUN1D1, EED, CUL1, OBSL1, SNRPA, EIF3F, SPRING1, PIH1D1, STAU1, CUL4A, DDX23, SGK2, CCDC8, OGT, ITGA4, WTAP, RBM14, OTUB1, WDR4, SUPT5H, SMAD3, MTREX, CAPZB, CDK2, RPL19, TYK2, MAEA, H4C1, PRPF8, FUS, U2AF1, CYLD, RPS6KB2, SUZ12, RPS20, HNRNPH2, DDX18, PPIE, GTPBP4, FZR1, ILK, EGFR, LMNA, TRIM28, ARRB2, MATR3, PRKDC, PINK1, UCHL3, PRPSAP1, INPPL1, UPF1, IPO11, RYBP, SART1, SMN1, THRAP3, PSMD14, CD81, RPS16, CD2BP2, STK24, ELAC2, SRSF1, ELAVL1, CHD3, NKRF, PPP1CC, SMURF1, DDX5, HNRNPH3, NR4A1, KIF23, RBM10, CHD4, EEF2, ABL1, WWP2, HNRNPA2B1, HNRNPR, SQSTM1, EWSR1, RBM8A, DHX15, BRD4, DHX38, AGO2, PDZD8, MAGEA3, RBFOX2, SNRPA1, IMPDH1, AGR2, PRPF40A, HDGF, VIRMA, NBR1, COPS6, DHX36, DNAJC2, AAR2, MGMT, EZH2, PSMA3, RNF4, NAA40, MAP1LC3A, NBN, HNRNPL, LUC7L2, PIAS1, TNK1, SNRNP70, FBXW4, XPO1, YAP1, ATXN2L, CDC5L, DUX4, CHMP4C, ILF3, VRK1, UNK, RUNX1, MEPCE, SYNCRIP, KCTD10, SRP14, CUL2, WDR5, KHDRBS1, POLR2A, DAPK1, LRSAM1, CDC37, INO80B, SRRM1, FBL, METTL3, PHB1, CAND1, PTK6, CIC, NXF1, DPF2, NUPR1, FKBP10, TP53, ERG, HEY1, SKI, BRD7, ZNF326, MCM5, AURKB, CCNT1, CD4, MYC, NIFK, HNRNPDL, HDAC2, RBM42, ATG13, TRIM25, SNAI1, AURKA, LGALS9, SETD1A, RPA2, E2F1, AKT1, SPOP, FBXO46, NDRG1, ACACA, RB1CC1, IGF2BP1, CPSF6, RECQL4, HSCB, FN1, PIN1, CENPA, HNRNPF, CDC6, YPEL5, TADA2A, EPRS1, INS, CBX7, YY1, MAPK10, CMTR1, ZFR, PSPC1, RIGI, SPRTN, ATXN2, AIRE, MYOD1, MAP2K3, DDX3X, SNRPF, HDAC3, DDX17, HEXIM1, SBDS, DERL1, RPA3, SMARCA4, CALM1, NR2E1, NR2C2, SRRM2, HNRNPH1, DDRGK1, EP300, LARP7, EIF4A3, POLD1, MTCH2, EIF2A, HNRNPA3, TOP1, RNF2, RANBP9, CRBN, DBNL, CUL3, PIK3CA, USP14, CUL7, PSME3, SNRPD2, SNRPB, CIT, GMPS, CTCF, PAGE4, CDK5RAP2, PLEKHA4, RTRAF, TRIP4, SF3B1, NDN, NTRK1, PRSS1, GSK3B, SF3A1, SRPK1, HNRNPU, CDK9, VCAM1, MBNL1, RBM4, RBX1, IFI16, MED12, DROSHA, ZFYVE21, EFTUD2, HNRNPA1, TMPO, CREBBP, LUZP4, WBP11, PABPC4, RBM39, TNF, DDX21, HNRNPC, ARMC8, RNF40, TARDBP, METTL14, RBM45, XRCC6, PCBP1, MAU2, UFL1, SP1, ERCC6, PRC1, RNF43, BTF3, UBE2I, IL7R, MTF1, NACA, RPL10, ESR1, NEDD8, CRK, KIN, FBXO7, ZWINT, ITFG1, RIOK1, SNRPC, CNTNAP1, TUBGCP3, RNF123, KIF20A, FAF1, PRPF19, MBD3, HNRNPK, FBP1, ERO1A, SOX2, SUMO2, HNRNPA0, ZEB1, PHF1, DGCR8, GOLIM4, GSK3A, MAPKAPK2, NFX1, SF3B3, SNRPD1, MAST3, FRS3, RCHY1, TNIP2, TRMT6, MDM2, ECT2, RBMX, TBP, TFCP2, AGO1, TAF15, RPA1, TCEA1, COPS5, MCM2, DHX9, ZNF217, BIRC3, ANLN, HNRNPM, EDC4, RBM6, BRCA1, ZC3H18, SYN1
Column: 41467_2023_38797_MOESM7_ESM.xlsx-4d_BioGRID_RBP-BIOGRID_DDX5
Caption: proteins were identified, many of which were unknown to complex with LIS1 (Supplementary Data **4a**)  Supplementary Data 4

Genes (325): CEP57, BRD4, TNIP2, NUCLEOLIN, AAR2, SNRNP200, COPS5, PABPC1, GTF3C1, NDRG1, ARIH2, DDX17, SLC30A9, PPP1CB, MCTS1, SNRPF, HDAC5, SRPK2, EBNA1BP2, TMOD3, NOL6, RPF2, SNRPB, SUGP1, RBM5, RIGI, MYC, EP300, ZC3H18, RUNX1, SOX2, ISG15, RNF168, TFIP11, HSPA8, ANLN, WDR36, ACTC1, NXF1, UBR5, CUL1, TRIP4, HERC2, NKAP, DDX18, RBM15, PRC1, RSU1, PINX1, NOTCH1, IWS1, SFN, SF3A2, NOC2L, MECOM, ENO1, CCNF, RECQL4, BRCA1, CIT, RIOK1, CUL3, TRMT112, PPIE, NSFL1C, SLBP, SNRPD2, CDK2, ESR1, NUDCD2, OBSL1, CYLD, TTC27, USP14, SRSF3, AURKB, KIF14, SNRNP70, HNRNPR, PIH1D1, SF3B6, CHMP4C, RBM17, PTEN, USP3, MMGT1, NDUFAF4, PABPC4, SF3B1, IQGAP1, DEK, NOP58, FN1, SYNCRIP, FBXO6, USP37, SNAI1, MSN, GRWD1, ZGPAT, PAGE4, SPOP, KDF1, RANBP2, FANCD2, SF3A3, DDX39B, DDX43, SNIP1, WWOX, NOP56, EFTUD2, TXLNA, FBL, BAG5, POLR1D, FUT8, SCARB2, APBB1, MTREX, CUL5, FBP1, MEPCE, WBP4, POLR2C, PRPF4, HNRNPK, SRSF5, RBM39, STAU1, U2AF2, BIRC3, RPL36, NUPR1, GPANK1, NR2C2, HEXIM1, MSH2, CUL4B, NUDCD1, DYSF, DKC1, TADA2A, ARRB2, LBR, MTF1, ILK, PEX3, GPATCH3, H2BC21, WDR5, NLRP7, CAND1, HDGF, ALKBH3, PES1, PINK1, NR4A1, PML, RCHY1, ZYX, NEMF, TDRD3, SRSF7, API5, MCM2, TMEM126B, VCAM1, CIC, AR, CD2BP2, UFD1, PRPF40A, SENP3, NKRF, SRRM1, RPA1, BTF3, CHD4, IFI16, XRN2, SNW1, RC3H2, ITGA4, KIFAP3, RPA3, YES1, HNRNPL, DNAJC9, CMTR1, EED, VRK3, SNRPA, AGR2, EMC4, ZNF746, RC3H1, MCM5, KRT75, CHMP4B, PFN2, EGFR, EPB41L3, TRA2A, TP53, ECSIT, XAB2, KHDRBS1, EIF4A3, EIF2D, SIRT7, PAPSS1, SRSF1, NOLC1, VTN, PCDHA2, TOPORS, PHB1, PCNA, RPA2, LARP7, IGSF8, NPM1, KIF20A, FZR1, SF3B3, DCPS, TMPO, PUS7, UBC, GRK5, ACIN1, FGF11, HNRNPA1, BRD7, PRPF19, NEK4, KNOP1, RBM45, CRY2, AHCY, UBE2A, FUS, YAP1, SNRPA1, CDC5L, DDX42, RBM15B, ATG5, CAMSAP3, UNK, TRIM28, GSK3A, SRRM2, RNF4, KIAA1143, DHX37, MAGOH, KRAS, RBMX, AGGF1, KIF23, RPL12, HDAC2, VIRMA, COMMD1, SUPT16H, GLI1, RBM10, PSME3, PRPF8, PUM3, CUL2, RPL22, PLEKHA4, SRSF10, WWP2, ACO2, SRSF11, USP11, CUL7, NF2, COMMD4, NDN, SEC31A, PCBP1, RPL31, FH, CUL4A, CDCA5, UFL1, PPP1CC, PIN1, HNRNPF, TAF10, LSS, ECT2, CHD3, BAG1, PSMA5, NTRK1, SLFN11, YWHAG, SF3A1, H4C1, GGA1, CD81, PSMD14, RIT1, U2SURP, DDX5, TAF15, DHX15, MAP1LC3B, YWHAB, CEP250, MOV10, INO80B, S100A9, SRPK3, LMNA, DDRGK1, ATXN2, FXR1, MATR3
Column: 41467_2023_38797_MOESM7_ESM.xlsx-4d_BioGRID_RBP-BIOGRID_DHX15
Caption: proteins were identified, many of which were unknown to complex with LIS1 (Supplementary Data **4a**)  Supplementary Data 4

Genes (446): TUBGCP3, TCAF1, FBXW5, PM20D2, ESRRB, NPRL2, SQOR, TARS2, KLF16, FZR1, WDR62, CDC45, RIPK4, FAM120B, NEDD1, TP53, EHD4, ACTR2, GJA1, WDR59, RC3H1, C2CD5, CAD, KCTD3, SURF1, BBS7, ENDOG, TTLL5, RB1, GREB1, ECT2, PI4K2B, MKS1, ZFP36, RNF31, DNAJB1, DCTN1, ILK, DTL, MKI67, VHL, PIP5K1A, RAF1, SMC3, FAM135A, VIRMA, WRAP53, ASXL1, C11orf52, PRNP, KBTBD6, TUBA1C, NEFM, MTMR8, MTMR11, SENP5, AAR2, CCND1, ZBTB35, SFXN3, AGBL5, NOL9, CIC, PISD, AXL, EFTUD2, IFT122, MTCH2, DPP9, BCAS3, CDC42EP1, ATXN3, XRCC3, ELAVL1, DYNC1I2, RAC1, URGCP, CRYZ, SMARCAD1, TMLHE, UBE2L6, RECQL4, HSPA9, TARS1, STIP1, PCSK9, DNAJA2, TRAF7, CFTR, SPRTN, IRAK1, IFT38, FLOT1, VCL, SAMM50, DIP2A, TUBA1B, SMAD2, HSP90AA1, EIF2A, GDI1, AGO4, NARS2, SLC25A51, MAGED1, ERCC3, HSPA1L, BRD9, SACS, QSOX1, BAG5, EEF1AKMT3, HSPA2, TSLIG3A, BIRC3, H2AC4, N4BP2, WDR36, PIGS, NTRK1, ARNT, ANAPC2, TUBB4B, CHCHD3, CLIP1, WDR5, TBK1, MTX2, SNRNP70, METTL23, DENND11, TRIM36, TOP3B, HDAC11, FBXO7, EGLN3, TRIP4, CDC20, TGFB1, PSMD11, FBXW7, ADSS2, SMG6, UFL1, MAP2K3, DNAJC3, PANX1, ZRANB3, BRD7, DCAF10, SOX2, HSD3B7, NOTCH2, ANKRD55, NUDC, POP4, ASCC2, ZNFX1, EIF2AK4, DNAJC5, ATG16L1, DENND6A, BRD2, LRWD1, CDC34, EDRF1, ZNG1A, URI1, OBSL1, GARRE1, DCAF4, ERGIC1, MIMS1, HSP90AB1, LLGL1, WDR19, HTT, MAP4K4, ALDH3A2, PRPF8, LCMT2, MTO1, MTCH1, EGFR, SAP25, COPE, ACSF3, DDB2, DCAF13, TERF2, BAP1, AHR, HIRA, RNASEH2A, APEH, PDHA1, TXNIP, WWP2, MSTO1, HAX1, GEMIN5, L3MBTL2, CHMP4B, CTSH, GTF3C2, P2RY6, CYLD, ALDH3B1, C5orf34, CCT4, TUBA1A, POLG, AGR2, METTL3, LZTS2, PRR14L, FGF11, PIK3C2A, METTL14, PRKCZ, KIF23, HSPA4L, IARS2, PJA2, PTEN, TNIP2, UBC, DNAJC24, EHD1, RADX, CUL3, AGPS, RIN3, KLHL26, SLC25A12, ELP2, SLC25A16, MLLT11, PSMC4, KRT19, DCTN2, BRCA1, HPSE, PRKN, SHMT1, BAG2, NUDT19, FDFT1, UBQLN2, SLC25A1, NOS2, HSPH1, AURKB, RPS6KB2, HSPA4, BLVRA, CTSL, RCHY1, VAV1, COPS5, DNAJA4, LAMTOR1, RBX1, RNF2, UPF1, SLC25A30, KDM6B, RHOT2, EPAS1, PAK1, PSMA5, TRMT2A, INS, STRN3, KLHL8, TCP1, PRKD2, MAP2K5, HSPA8, ENTR1, TUBB3, ASNS, PRKCI, LIMK2, GRWD1, MAP2K2, TRIM56, EML5, DNAJC11, ARF6, ESR1, WDR6, DDRGK1, GEMIN8, TBL3, DERL1, KSR1, ANLN, TUBB1, PATL1, IRS4, SHC1, PSMA6, ELP3, N4BP2L2, TUBB2A, ERG, DHX35, PTK6, TAF1C, IFIT2, SFXN1, DNAJC7, DYNC2I1, SMARCAL1, TANGO6, PLD2, LSM1, MEPCE, KIF20A, LLGL2, DLD, LCK, WRAP73, HSPA5, HECW2, PAN2, AKAP1, NPM1, PSEN1, MYC, DHX34, CALCOCO2, CXADR, DNA2, MCM2, HPS5, EMC1, RFWD3, XPO1, POU5F1, MYLK2, ARAF, POLR2C, ABHD18, BRD4, FANCB, THUMPD3, NF2, EML3, NUPR1, DDX11, CNR2, CAPZB, WDR76, HJURP, PHB1, IFT172, POLD1, GAK, MAPK6, CLTA, OCRL, STUB1, UBA6, NEK4, ACBD5, DNAJA1, PUSL1, TFDP1, RHOBTB3, H4C1, CDC37, CEP55, TRIM25, ACTR3, HDAC1, ITFG1, H2BC3, NLRP3, TTF2, ARHGAP35, WWOX, GLE1, TAF1B, ASCC1, WDR45, TUBB6, BTF3, PRPH, SMAD3, OGT, LMBR1L, CWF19L1, FBXW9, CTC1, EXOC4, TUBA4A, DTWD2, NR3C1, TUBB8, RC3H2, HSCB, MTNAP1, PTPN18, SQSTM1, KLHL11, HSPA6, ZNF598, FBXO6, BACH1, ESPL1, TRMT11, DYNLT1, ASH2L, DDX39B, SAMD4B, ETFA, NOCT, NEK9, ZNF460, ELK1, SHKBP1, DUSP16, CCNF, ABCF2, PGD, POC1A, TRIM28, ASCC3, PLEKHA4, ERCC8, MAP2K1, HSPA1A, RPL23, HBS1L, HIF1AN, HSPA12B, AIFM1, HUWE1, HIF1A, BORCS6, LTV1, KIF14, FKBP8, CDC40
Column: 41467_2023_38797_MOESM7_ESM.xlsx-4d_BioGRID_RBP-BIOGRID_DNAJA2
Caption: proteins were identified, many of which were unknown to complex with LIS1 (Supplementary Data **4a**)  Supplementary Data 4

Paper: PMC10244377 (part 1 of 7)
